Source: Rummagene, which extracts columns of genes from supplementary tables. Genes are given as human symbols even where the study used another organism, and not in the table's order.

Genes (33): ADGRL2, APCDD1, AQP8, BHLHE41, CA2, CD109, CD70, CEACAM7, CHGA, CLCA4, CST1, DHRS9, DPEP1, EMP1, FABP6, GZMB, KRT23, KRT6B, LCN15, LEF1, LY6G6D, MAFB, MUCL1, MYH7B, NFE2, PALM3, PCP4, PITX2, PXDN, REG3A, SPON1, TNFRSF10C, TUBB6
Column: CAS-117-130.nxml-TABLE_1-DEFA6

Genes (30): ADRA2C, AQP8, ASB4, BAMBI, CA2, CD70, CEACAM7, CHGA, CLCA4, CXCL14, FABP6, FGF20, FOLR1, GRIN2D, INHBB, LAMA1, LCN15, LEF1, LY6G6D, MME, MSX1, MUCL1, NUPR1, NXPE4, OLFM4, PCP4, PXDN, RUNX3, SP5, TFF1
Column: CAS-117-130.nxml-TABLE_1-MAGEA6

Genes (26): ANXA10, AQP8, BEX3, BNIP3, CA2, CARD6, CD70, CDKN2A, CEACAM7, CHGA, CLCA4, FUT1, GRIN2D, HMGCS2, KRT23, LCN15, LEF1, LEFTY1, MAFB, NXPE4, OLFM4, PITX1, RUNX3, SKAP1, SMOC2, SPON2
Column: CAS-117-130.nxml-TABLE_1-Total

Genes (27): APCDD1, AQP8, CA2, CD109, CD70, CEACAM7, CHGA, CKB, CLCA4, DMKN, GAGE7, GRIN2D, LEF1, MAFB, MAGEA4, NXPE4, PF4, PRAC1, REG1A, REG3A, RUNX3, SLC26A2, SP5, SPON1, TFF1, TNFRSF10C, ZG16
Column: CAS-117-130.nxml-TABLE_1-Unnamed_10

Genes (30): ADRA2C, APCDD1, AQP8, BAMBI, CA2, CD70, CEACAM7, CES1, CHGA, CLCA4, DHRS9, FCGBP, FGF20, FOLR1, GZMB, KRT6B, LAMA1, LEF1, LY6G6D, MUCL1, MYH7B, NUPR1, NXPE4, OLFM4, RBP1, SLC28A2, SP5, SPINK5, SPON1, TFF1
Column: CAS-117-130.nxml-TABLE_1-Unnamed_13

Genes (32): AQP8, ASB4, CA2, CD109, CD70, CEACAM7, CHGA, CLCA4, DPEP1, FABP6, GNG4, GRIN2D, GZMB, KRT6B, LCN15, LEF1, LY6G6D, MAFB, MUCL1, MYH7B, PALM3, PCP4, PITX1, PITX2, PRAC1, PXDN, SLC28A2, SLC7A8, SYNPR, TFF1, TRPM2, TUBB6
Column: CAS-117-130.nxml-TABLE_1-Unnamed_16

Genes (30): AQP8, ASB4, BAMBI, CA2, CD109, CD70, CEACAM7, CHGA, CLCA4, DPEP1, FABP6, FGF20, FOLR1, GRIN2D, GZMB, LAMA1, LCN15, LEF1, LY6G6D, MAFB, MUCL1, MYH7B, NUPR1, NXPE4, PCP4, PITX1, PITX2, PXDN, SP5, SPON1
Column: CAS-117-130.nxml-TABLE_1-Unnamed_19

Genes (5): BST2, CXCL14, DEFA6, IGF2, MAGEA6
Column: CAS-117-130-s002.xlsx-Supplementary_Table_S1-Unnamed_7

Genes (5): MUC12, PIGR, PLA2G2A, SLC4A4, ZG16
Column: CAS-117-130-s004.xlsx-Supplementary_Table_S2-Unnamed_3

Genes (15): BATF, BST2, CSAG1, CXCL14, DEFA5, DEFA6, IGF2, MAGEA12, MAGEA3, MAGEA6, NELL2, RAMP1, RBMS1, SPINK1, TPM2
Column: CAS-117-130-s006.xlsx-Supplementary_Table_S4-Unnamed_3; CAS-117-130-s018.xlsx-Supplementary_Table_S5-Unnamed_3; CAS-117-130-s015.xlsx-Supplementary_Table_S6-Unnamed_3

Genes (9): CEACAM7, CSAG1, CXCL14, IGF2, MUC12, RBMS1, SLC26A3, SLC4A4, TPM2
Column: CAS-117-130-s011.xlsx-Supplementary_Table_S7-Supplementary_Table_S7_Excluded_microarray_probes_of_GSE39582

Paper: PMC12775578
